Paper: PMC5599470
Source: Rummagene, which extracts columns of genes from supplementary tables. Genes are given as human symbols even where the study used another organism, and not in the table's order.

Column: 395_2017_Article_650.nxml--Gene
Caption: complementary DNA (cDNA) with reverse transcriptase, PCR was performed. Primers for PCSK9, bcl-2, bax, LOX-**1**  List of primers used in this studyB2MHPRTGAPDHBcl-2BaxPCSK9LOX-1LDL-RLRP-1
Genes (5): B2M, HPRT1, PCSK9, BCL2, GAPDH
